Source: Rummagene, which extracts columns of genes from supplementary tables. Genes are given as human symbols even where the study used another organism, and not in the table's order.

Genes (1796): VWA7, TMEM170B, CLDN15, CPD, CYP4V2, MMGT1, GNG3, TANGO2, ZC2HC1A, SLC31A1, GGH, BNIP3, YIPF6, TSLIG2, PARP4, SERPINE2, PPIL6, EFNA4, WDR88, VMAC, IDUA, NEK9, PPP1R15A, CHMP2B, LIF, B3GAT3, SLC13A3, UNC119, MANBA, TRAFD1, CLIC4, NFKBIA, TNFRSF9, MYEF2, ALAD, GCLC, ID4, ZNF594, RHBDD1, IQCB1, OASL, HMGCL, UBE2D4, ESRRA, ADIRF, CRY2, PRSS54, MIA2, FKBP14, GSDME, C17orf58, CSAG3, H2BC12, ABCA3, KPNA4, ULK1, AP1G2, CYTH2, WNT11, ZNF674, ZNF491, PRELID3A, ALKBH1, ABTB1, RGS2, ARPP19, CCPG1, COXFA4L2, PNPLA4, OVOL1, FAM177A1, ACRBP, FAM89B, UXT, SLC67A2, SMKR1, FGFR1OP2, SLC2A10, TAF7, MGST3, TEP1, CCL20, FCGBP, PGBD2, CHMP4C, STC2, KIF3B, SEL1L3, LZIC, CYP2R1, RECK, YPEL1, MTRF1L, WFS1, MTX1, EIF2S2, CSRP2, RRAGA, RETREG2, NUPR2, PIGH, DYNLL2, IL3RA, NAB2, C1orf122, SESN3, GTF2H5, RAB39B, SPATA9, SNAI2, CEPT1, MRPS14, XPOT, CCND2, KCND1, RBCK1, KLF11, EFL1, HSD11B1, MNMIP1, SMCO4, SPRYD3, BSCL2, AP1S2, ANKH, RAB6A, ORC6, ARHGEF37, RALGPS1, STX12, ISOC1, UNC5CL, ZNF623, RIPK2, RIOX2, MAN1C1, KCNS3, OPTN, KBTBD6, MCUB, KLHL7, ZNF264, CD320, TRAPPC2, NINJ1, WASF3, MPZL3, MPC2, YWHAG, SOX11, IL11RA, KIZ, MZF1, PRDX5, TLR6, PDPR, C3orf62, SIKE1, CYP39A1, FBXL20, SLC26A6, SLC5A3, ACADVL, PROSER1, NEK4, OCLN, BAIAP2, ABCA12, PPP1R12C, COX7A2, PACC1, SNRNP48, CCDC97, TNFRSF10D, ALS2, FBXO48, H2AC12, ETFDH, NUDT7, CRTC1, SLC25A20, ORAI3, UCN, TMEM86A, ACTA2, ALDH5A1, WDR86, MTUS1, C11orf96, ZFAND1, DUSP15, NSMAF, PDGFA, AAMDC, KIF7, SMIM29, PAQR6, PGBD5, FAM228B, IGFBP3, NPC2, GSDMB, ZNF354C, ZBTB47, TP53I13, TMEM43, AARD, GCLM, FAM13B, KRCC1, SPIRE2, TBC1D23, DUSP12, RIMS4, PBDC1, BCHE, TIGD2, COA5, ZBTB22, PDCD7, TBC1D20, THAP6, ATP6V1G1, IARS1, LYNX1, POGLUT2, FAM234A, PEX39, PGPEP1, ASS1, SLC6A8, LGMN, PMAIP1, VMO1, ZNF32, JAG1, DNAL4, MT2A, DNAJB13, TWIST1, CRIPT, CFAP119, CMC1, PLEKHG1, MYPN, VGF, WDR47, OSTM1, CCDC167, SLC35B2, NEO1, SLC22A15, CLU, TUFT1, LOC389831, YBEY, ZNF37A, POLE4, RGS10, CTBS, TRIM68, TRPC1, ARSD, PDE6D, SENP2, SEMA3F, ORMDL1, TBCK, NDUFA7, LSM10, CHCHD4, APC2, TNFRSF12A, ID3, GHITM, COG5, SNAP29, METTL23, LRRC75A, TPPP, SLC30A1, PDRG1, H4C8, MCRIP1, NTN5, DDX59, SVIP, PIP5KL1, STK38, SFT2D3, ARL3, KIAA0513, SLC40A1, FAM91A1, TSPAN33, CDKN2AIP, AHCYL2, TRABD2A, GFPT2, RTL8A, TST, CTSO, TIGD3, JUNB, ACYP1, SLC34A3, SLC3A2, EGR1, WWC2, SPHK1, CPT1C, SCN9A, FREY1, MED31, GRPEL2, SLC35A5, GCC1, SLC38A2, CEP20, SOWAHB, NBL1, TMEM14A, CDS1, SHMT2, INSIG2, PTK7, RBM4B, CD2BP2, TTC3, XRCC2, PHGDH, RPL28, GAS6, SBNO1, ATRAID, NLGN3, TGM1, BORCS7, ZNF780B, ALDH3A2, NGRN, TRIM4, WARS1, PLD3, STK3, SNX24, ASRGL1, ALKBH3, DMPK, GUCY1B1, ARL6IP6, SDHAF3, RNF113A, BPHL, CRY1, DCLK2, CREB3L3, MAFB, SERPINI1, CACNA1B, TUBB2A, ATF4, CMTM6, CST6, TM2D2, HOXD8, EMP3, SEMA6C, SNPH, TRMT1L, KIF5C, ADAMTSL5, OTUD1, TMEM182, CILP2, ENO2, MAPRE2, DNAJC24, HOXB9, MORN2, MRPL42, RFK, ZNF428, EIF5A2, LDAF1, SNAPC1, PLEKHA3, CMPK1, TXNDC12, MAP9, SGPP2, UBA7, BOD1, SLC6A9, TXNDC17, SENP5, EFR3B, SNX25, HPSE, BDKRB2, ATP10D, ZNG1B, USP45, ARSG, GJA3, PIN1, CTSL, PGD, CEP19, RPS12, RNF128, SIRAL1, NBPF1, EVA1B, LEMD2, ATG4A, RTBDN, PPP1R1C, SCRN3, CLDN23, DCAKD, CUL9, SCN4B, FZD9, LRRC24, MID1IP1, FLOT1, ZC3H8, MEGF8, RPAIN, ANKRD49, ACSL4, SPIRE1, THAP10, EPHX1, POFUT2, RXYLT1, MEIG1, THEMIS2, IFNGR1, ZFP14, LDHC, ZFYVE9, NIPSNAP2, POLR2G, BCAN, ZNF510, GGN, ZSWIM9, CYB5D2, PPFIA1, LGALS3, NR1D1, ETFRF1, TSPAN13, MINPP1, TP53INP2, GCC2, ZSWIM1, VAMP7, COPS9, DEGS1, DPY19L1, MR1, OSCP1, CLDN9, PDK4, JOSD2, GABARAPL2, STRBP, TMEM170A, NDUFAF2, KCNK1, RNF182, HGSNAT, ELOVL4, GJB2, HR, PPP1R2, TRMT61B, TPP1, MERTK, NIT1, CHURC1, ELOF1, WWTR1, CAMK2N1, C1QL1, PRMT2, IGSF8, COX7A2L, CDK5R2, TIMP1, SARAF, HSPA1B, SEL1L, MRPL41, SQSTM1, COX17, MIMS2, NXPE3, CLCN3, ZFYVE1, GABARAPL1, NEK8, POU4F1, RFESD, LRRC23, MAPK8IP1, CAT, SPINK2, HOOK2, ODAD1, C15orf40, ZNF664, RAB11FIP1, PHF7, FBXL17, DNASE1L1, SLC49A4, CREBRF, IER3, ALDH1L2, DNAJC19, KLF10, AGO4, SPRR2D, TMED8, TMEM25, ZFAND6, RING1, COQ10A, ARRDC3, ARVCF, LTBP3, GARIN5A, TMX4, TARS1, DUSP6, CFAP263, STX8, MRPL30, BCL2L11, ERP44, MEX3B, TRIM23, UBLCP1, SGTB, SNX19, MYBL1, DZIP1, FTH1, MAPK8, STEAP1, SLC25A4, VPS37A, MXD1, ZCCHC24, INTS15, SAR1A, HSPA13, ICAM4, HSPA4L, PKIG, IFTAP, PHF20L1, S100P, PLIN2, ZER1, STK17A, H2AC6, SEC63, PIN4, TMEM243, THBS3, CCDC174, GDE1, TTC33, MORN4, PLRG1, CSPG5, EEF1AKMT1, SERINC1, BHLHE40, RRAGD, UFM1, RPS13, NCOA7, THNSL2, ZBTB43, SDHAF1, LIN7C, MPV17, YARS1, CSF2RA, B3GNT4, DNAJC6, MEIS3, MED10, KIDINS220, PNRC1, ZFP90, VPS8, ENTPD3, DPH3, ICOSLG, CPE, WIPI1, GPR21, ZBTB42, MRC2, MARCHF5, UBE2V2, CDCA7L, USP20, PHYH, PDP1, CLSTN3, TENT5C, SLC33A1, MB21D2, TMBIM6, FOXO4, ZNF311, TYSND1, TMEM184C, CCSER2, GADD45A, NELL2, PYGB, ERICH5, NUPR1, CMTM8, NAA30, BMP8B, BRCC3, UIMC1, IGIP, SLC39A14, SQLE, LTA4H, ARMCX3, ZNF846, FAM217B, CNIH4, PPID, ZNF385C, ERCC4, RASD1, NAMPT, CDKN2D, MED30, HABP4, DPM1, SMIM10L2B, LOC102724250, BBS12, ROPN1L, LRP3, TRIM37, DRC10, NAGK, SLC9D1, OSBPL6, GNL1, C5orf24, ADGRE1, TRAPPC1, HEATR5A, NBEA, ID2, DHFR2, GNPDA2, AMN1, TPMT, RTL5, PARG, THNSL1, TMEM190, GLA, IMPA1, PHETA1, C19orf38, CPNE4, C5orf22, FAM3A, INAFM2, CCR2, TM7SF2, PEBP4, SYBU, ISCU, MAN1A1, GOLGA7, TWSG1, TEC, EMC6, NEBL, MAL2, DNASE2, ADGRG1, B3GNT5, RRAD, SMOC1, DUSP5, ACBD3, MISP3, TMCC2, FUCA1, SHBG, ASNSD1, INTS2, SLC1A4, TBCA, DPH5, TMEM242, RCN2, GLRB, TMOD2, TTLL1, ZNF322, CYP27A1, NKAPD1, CENPV, DENND2C, ETNK1, KLF4, SEMA4F, DUSP14, TRAM1L1, NECAB2, C1GALT1C1L, TRNP1, ZNF343, GNG2, SLC7A1, THEM6, TSG101, SMIM19, NUP133, TGFA, MED19, HRK, NR3C2, ERO1B, C1GALT1C1, BOLA3, PCGF5, ZSWIM8, VHL, MAOB, AFTPH, PLA2G4C, PXMP4, TNFRSF10B, CNOT12, CLGN, RRM2B, PPM1J, RFLNB, AKTIP, SERINC4, ARLN, PEX11A, FIBCD1, C1orf53, CD83, RAB5A, BET1, CSAG1, BCDIN3D, CEP112, EIF1B, KLHL20, GDF15, SEZ6L2, MYCL, LARP6, SLC30A4, SLC25A43, PCYOX1, RGL3, H2BC21, PHLDA2, TPBG, ATP5MJ, NPIPB2, PRPS1L1, SMIM10L1, DNAJC12, EMC7, FZD6, TESK1, ZNF222, TLCD5, ARL8B, C6orf120, ARC, RRN3, CH25H, PPM1M, BTF3L4, CIBAR1, ATP6V0A1, CEBPG, SNRNP27, SYNE3, IL18, RPS27L, MXD4, MAP1LC3B, PRNP, SMOX, MEF2A, CHMP5, SCPEP1, P4HTM, EXT2, SDR39U1, NRGN, SPINT1, ACSS2, ZNF770, GPNMB, SERAC1, BMAL2, PTPRA, SLFN5, C9orf72, SPATA1, AOC2, IGBP1, ZNF585A, IFITM10, CARS1, ARHGEF2, SYNM, HINT3, ANKRD46, FOS, COL4A3, HBEGF, PEX6, BEX2, STING1, LGALS7, FAM120AOS, L3HYPDH, NEU1, NANP, PNMA1, TENT4B, DNAAF3, PSPH, TMEM38B, TRIM73, BFSP1, TK2, H2BC11, NDUFB2, MAGEC2, SLC38A10, ZNF425, MSANTD4, PAG1, TRMT112, RBM11, PIGX, LZTFL1, APBB3, SIPA1L2, GSTT2B, YJU2B, RSL24D1, IFT52, SAYSD1, ZNF461, KLHDC7B, PEA15, PCMTD1, PRPH, NBDY, EIF4EBP2, MESD, CPOX, RCBTB2, LLGL2, ARL1, MRPS35, PPP1R15B, PCED1A, CELSR1, DNAJB9, PHOSPHO2, IFI27L2, GPX3, FUT8, KIF27, NAAA, NPNT, KDM1B, SNAP23, BMI1, PLAC1, SLC35G2, MARCHF8, WTIP, SPDYA, TXNIP, CTR9, GSN, SH3GLB2, LIPK, GIT1, PTPN18, TTC32, ID1, IDH1, EMC10, NR4A2, CFAP36, SPAG4, ASAP3, TBCEL, SCAPER, ZMAT5, NMNAT1, FAM43A, ITGB3, COX19, CYB561D1, SPATA2L, ANKRD34A, TFPI2, ILDR1, FAM171B, SURF2, IFRD1, CCDC3, WHRN, KLHL24, AHR, PIGV, SRRM5, CYP20A1, UNC45A, TBC1D4, GLIPR2, POLB, KCTD21, CCDC78, SLC43A1, ERLEC1, CBX4, TMEM230, ABITRAM, STX16, SDHAF4, ABHD4, CDADC1, MID2, TRIM41, GDAP2, HIGD1A, HS6ST1, ABCA7, EPHX2, SMPD1, PREPL, SLC9A3, BNIP2, CTHRC1, SNX10, CALCOCO1, CFAP96, CFAP53, METTL25B, TOX2, TRPV1, PCBP3, PNPLA8, TMEM259, IFT57, MRNIP, FASTKD5, PPIC, PCNP, DACT3, ELOVL7, P3H1, DEPTOR, BCAS2, DGKQ, SRD5A1, FAM107B, PGAM2, SCAND1, GDPD5, FZD7, REEP3, AKR7A2, RO60, ACAD10, AQP11, FBXO33, CYFIP2, SWI5, PPP4R2, CFAP97, RSPH3, CADM4, METTL15, IL11, STX17, FSAF1, PRELID3B, DHRS7, SLC1A1, PRR15, ACSL3, ZNF420, ULBP1, LMAN1, HAND1, NRBF2, FUZ, CHCHD7, AGTPBP1, TARS3, NFKBIE, TRAK1, MGAT2, SMIM3, FYN, MAK, AZI2, ADM5, IRX2, B4GAT1, THEM5, P4HA1, MAEL, BNIP3L, TATDN3, RAB4A, CAPN5, EFCAB7, SNX6, TAGLN3, MAN2B2, NPB, ZKSCAN5, KIFAP3, SLC9B1, HSD17B11, OSGIN1, ZNF160, MAGEH1, TMEM14B, UNC5B, PHF1, ZNF687, KCNG1, DLK2, PHTF1, EPS15, TIMMDC1, PMM1, LZTS3, PER1, CEP15, PYGO2, PKD2L2, RAB26, KCTD13, PRSS16, AARS1, PARD6A, ENOX2, KRT15, NFKB2, AOC3, CHKA, NUS1, PTPDC1, REEP2, PLPP1, CXADR, MAP3K7, PPDPF, EPN2, SETD3, ADAM8, HSDL1, TRAPPC5, ARL14EP, BACE1, CDKN1A, NDUFA2, CSRNP2, PLLP, CAPN7, LRRC73, SC5D, P3H4, GLS, ZNF571, SIDT2, SLC25A42, ARMH4, BUD31, TUBB2B, CHMP1B, BIN3, ACYP2, EEF1D, COL18A1, MAP2, FBXO8, TSPAN5, DHRS4, TTPAL, SLC25A51, MAP7D3, SLC3A1, CKS2, SLC16A4, ZSCAN22, KRT10, PSAT1, JUND, EPRS1, ATP6AP1, NGFR, ARSK, FGF21, DUSP1, GPR155, PMP22, SPEF2, SNRPG, CBLB, LSMEM1, CAMK2N2, DDIT4, ABHD6, OPN3, PABPC1L, GPR146, BEX5, ZNHIT1, ANXA10, UPP1, SDC2, ZNF229, CLN5, HCN2, MAFA, RIMOC1, FOXI3, GLTPD2, CX3CL1, ANKRD42, TES, NIBAN1, OSGEPL1, ZNF33B, TMEM50A, ZSWIM5, PXK, ATP2B1, RNFT1, ATP6AP2, SESN2, AAGAB, ABCG1, KCNJ11, EID1, RAB6B, ZNF345, STK38L, SDSL, PAN2, EGLN1, ZNF227, TMEM158, TXLNG, AIF1L, CELSR3, ZFP3, TRIQK, FAM114A1, RPS27, TOR1AIP1, CHAC1, CAPZA2, SDCCAG8, STC1, TIGAR, SPACA9, WDR5B, LAMP3, TP53INP1, COMMD2, ARIH2, IMMP1L, C15orf61, PTPRU, TAF12, BEST1, ASIC3, TUBE1, SEC14L2, GPT2, EIF1, NR4A1, ATF2, SLC2A11, DEFB1, TRAF6, PILRA, MOV10, HMGN4, GALM, ZNF112, CSGALNACT2, SLC35B4, EDA, ZSWIM7, JHY, LOC102723996, NLRX1, NUDT9, WDCP, MAP3K2, ITGBL1, COMMD6, PNPLA6, GRN, RHOB, DLL3, NATD1, YPEL5, GID4, CLDND1, TIGD6, ERN1, H1-0, MRFAP1L1, HTRA1, BLOC1S6, PDE6G, CARHSP1, GPR75, TMEM254, MMP17, VAMP4, IRF6, IDI1, AP3M2, PRCP, CEP120, TMEM45B, TMEM59, AMZ2, FAM222A, CLDN1, FRMD5, COG6, C22orf23, PSMD10, GNGT1, ZSWIM4, RELB, ADCK2, MMD, ATF3, C6orf89, SELENOO, TECPR2, SERINC3, ULK2, TOGARAM1, STX1A, SHROOM1, ICA1, TRAPPC2B, SPTLC1, WNK4, VWA5B2, WDSUB1, RANGRF, FAAH, SPTSSA, CCNI, ATP6V1E2, TBC1D5, MED8, TBC1D9, ULK3, PINK1, PTCD1, METRN, SLC41A2, ARHGAP4, AIG1, BEX4, SCML2, MFAP3, SLC4A5, ENDOD1, MBNL2, DCXR, NUTM2D, SINHCAF, CYP2U1, TBL1X, STAM2, BBS10, PNPLA2, GPR137B, ISL2, CCNDBP1, EIF4A2, IFT46, HTATIP2, FTCDNL1, SLC24A5, CPNE8, AKR1B1, HHAT, CAV2, TMEM191C, EFR3A, SLC46A3, PPIL4, ISM1, SLC25A27, CHST7, NCOA5, PDLIM7, STRADB, RNF141, ATP6V1A, CMTR2, ANKRA2, NDUFB6, TYW2, RTN4R, LMLN, ITGA2, ZFPM1, LYSET, NUB1, FZD8, MATN2, ARL13B, TMEM167A, IGFBP2, RAB33B, GBA3, SLFN11, SEC11C, TINF2, ARV1, RNF6, WBP1, ARL6, RNF224, MOSPD1, GSKIP, EGR3, CCDC91, GOLM2, TMEM267, C5AR1, H2AC11, TTC36, NDUFA6, TRIT1, TCN2, KHNYN, ZBTB44, CREBZF, ANGPTL4, FYRD1, XPC, COQ10B, BBLN, SH3PXD2B, TSC22D3, CPT1A, CBX8, KCNK13, ARB2A, C12orf75, WASL, TGFB1, STOX1, ZBTB21, PCTP, AGA, PELI1, DLL4, VPS26A, ITGA3, ZNF404, UBXN2B, KCNC3, HSPD1, SAMD12, ARFIP1, VPREB3, GTPBP10, CSTA, ZNF862, XKR8, ZBED11, PUS7, VASH1, ATG4C, IRF5, GBA1, CD55, TMEM150A, SURF1, FGFR1, ZC3HAV1L, QRICH2, MC1R, HSD17B1, STK4, LMAN2, CLIP4, CSDC2, IGFL1, CREBL2, TMEM250, PLEKHM3, GPATCH11, IFI44, CTNNBIP1, RMND5A, PUDP, LRRC10B, HERPUD1, SAV1, SCN1B, HES6, NRP1, SH3BGRL3, PFN4, CCNB1IP1, GKAP1, H2AC21, SGCE, RETREG1, LRPAP1, ZSCAN31, ATP2C2, TXNL4B, HVCN1, SEC61G, PPP1R3F, TOMM34, SGCB, PIP4P1, KIF3A, SNAPIN, KCTD18, LHFPL2, YIPF1, ARHGAP12, PITPNM1, CYCS, EEIG1, ARMCX2, COQ9, CCDC28A, CCDC85B, ABHD3, ZNF540, ADM2, RADX, TUBA1A, EPOR, ZDHHC14, EAF1, HUS1, NETO2, KLF9, STXBP1, CCDC126, EEIG2, PINX1, RTN3, DDIT3, PIM2, SLC38A1, FNDC4, RSAD1, RNF135, IDS, LRRC28, HEMK2, PTPRS, PLCD1, NIN, MPP1, ZFP36, RHOU, ZZZ3, ICAM5, ZNF837, STMN3, TMEM191B, EPHB3, MGAT4A, SDF2, SPPL2A, SLC16A1, SEC31B, FES, FAM20C, CHIC2, QTMAN, LURAP1L, KLHL12, FITM2, TSPAN12, ATF6, AKR1C3, RPF2, VPS39, ZNF518B, VPS41, LTBP1, POMT1, NFIL3, CCDC112, ZBED8L, MAST3, FAM3C, SH3KBP1, DRAP1, ARMC9, LBH, GOPC, TCF12, ZBTB38, CCN6, HES7, SLC41A3, SIAH1, UBL3, ZNF397, TMEM198, SCNM1, INTS5, GNG11, MSRB2, TMEM167B, TTC9B, NPTXR, STX3, SIRT4, H1-2, CNGB1, BTRC, CNST, GSR, HSD17B7, CCL5, ARRDC4, EMC3, PLXNA3, USO1, YIPF4, UXS1, PCMTD2, H1-10, ZC3H10, ZNF582, EFNB1, TXNRD1, MPC1, POR, LYRM7, GPX8, CEACAM19, MARCHF2, CABP7, TSC22D1, STOM, TTC39B, FBXW4, YIPF3, PATL1, CLCN4, CNNM3, ELOC, ZSCAN18, ZC3H6, TOLLIP, TIMP4, TMEM106B, TMEM33, C21orf91, BEND6, MEAF6, PBX3, UBE2B, SYTL4, ANAPC16, TTC12, ERGIC3, AREG, RP9, ABHD15, CXXC1, GALNT12, TCEA1, PPM1E, DESI2, SMIM14, ALCAM, ABHD18, RNF146, BMP8A, NAGS, MIF4GD, SAMD8, ARL2BP, GALNT1, RHBDL3, MTHFD2, TCTN1, CREG1, B4GALT6, IRF2BPL, BBC3, LRIF1, AKR1B15, FOXD1, TRIM7, GEMIN8, ISCA1, ZNF468, EDEM3, PCSK1N, OS9, RUFY1, MITF, TSPAN15, MRI1, ETV5, CPA4, PARP6, H2BC5, BRAP, GPC1, NUDT12, TRIB3, PCYOX1L, H4C9, CISD2, FAM229B, SMIM30, IFIT5, MTFMT, MXI1, SYP, RASSF4, PDE5A, PIGF, HYCC1, TSPAN3, AGPAT5, ZNF362, PTER, TMEM154, CHPF, LONRF2, SERTAD1, HAX1, GFPT1, GDF11, MKNK2, TUSC3, MST1, WDR19, SOS1, RHBDD2, VPS16, CCDC149, MYC, MOCS2, CDC5L, JAG2, MYO1D, METTL14, PLA2G15, NADSYN1, BTG1, KLHL2, SLC27A2, SBF1, ITPKC, SLC22A17, CGGBP1, RAP2A, G6PD, RHOV, LARS1, MIGA1, BLOC1S5, APLP1, FGFR3, DYNC2H1, SLC25A30, GDPD1, DHX40, PDXP, CCM2L, GPR153, SELENOK, OSTF1, GLB1, SELENOS, RCBTB1, GCA, YME1L1, TESK2, RGS16, EPHB6, NT5M, TCHHL1, TMEM132A, INKA2, MAP1B, SSBP2, RPS6KA2, CDC50B, TRIM29, RAB3A, CBY1, CGRRF1, INA, FLVCR2, RND3, SPRY4, IMMP2L, MMP15, ZBTB11, DPCD, ARID3C, ADARB1, ZBED8, PPP1R14C, CBY3, NXN, MFGE8, KLHDC1, TMEM38A, ZFAND4, LGALS7B, MAP3K13, PLA2G7, RBM18, UST, SLC7A11, GRB10, ALOX12B, MSMO1, MARCKSL1, PRADC1, TTC17, ERICH2, RNASE10, TSEN15, KHK, TMPRSS2, DUSP23, TRIM62, RNF7, ANKRD10, NXPH4, IRF7, SNAPC2, SH3GLB1, NDUFAF1, SRD5A3, ATP6V0B, PRKRA, ZSWIM6, RHBDF1
Column: MOL2-16-1795-s009.xlsx-Upregulated_genes-Unnamed_1
Caption: and 1232 DEGs (737 upregulated and 495 downregulated) in MDA‐MB‐231 (Fig. 2B and Table **S2**)  Table S2. DEGs between NAM‐treated cells and controls  Click here for additional data file

Genes (1859): PAK4, B4GALNT4, STX2, PDE9A, MUC5B, MAPK11, DBNDD1, KCNIP3, IRS1, AK4, BOP1, UTP4, WNT7B, PLBD1, TMPRSS11E, DPYSL5, TMEM187, CCNA2, TNFSF9, SLC29A1, ENTPD8, LIF, F3, DDX39A, LY6G6C, WDR18, IL1RN, CDC25A, USP43, CHRNA5, LRFN4, VSIG10L, KLK10, FTSJ1, MCIDAS, C9orf152, FANCA, KRT86, NFE2L3, SYT12, LYPLA2, SPR, IFIH1, BCAS1, ARL4C, BDNF, OAS1, ALDH1A3, SEMA5A, IFI27, PIP, TACC3, PCDH7, FBN3, CRYAB, NDRG2, CAVIN2, C8orf82, LPXN, ABHD16B, KCNQ5, SULT1A2, RUNDC1, XAF1, MSMB, ECT2, PIK3IP1, INHA, POU2AF3, SCARA3, GYS1, CLDN8, TRANK1, SERPINB2, LIMA1, SAMD10, MELK, STAT1, SNAPC1, IDH2, ZBED1, MAP3K8, PRKCD, TMEM40, SSR3, LRRN2, EXOC3L1, C19orf47, GSDMC, NUDT18, GNG4, SLC52A3, XRCC2, PLEKHG5, BCO1, GRHL3, NEK8, NEXN, IL24, ZNF689, RANGAP1, ROBO4, BUB1B, GPER1, H4C2, ZNF738, KAZALD1, EPB41L2, ENTPD2, CIT, MTA2, PRDM1, RDM1, PDCD2L, TMPRSS3, DAZAP1, TRIM41, ARHGDIA, HACD1, SAA1, FNDC7, ST6GALNAC4, SMS, ARHGEF40, IFIT5, TRMT6, TNFSF10, CX3CL1, NDE1, GLTP, MTHFD1, SERPINH1, GINS3, HORMAD1, SCD, EMC9, CDCA5, UTP15, EVPL, SERPINF2, MIEF2, DOK7, SPACA6, ATP6V1B1, ACP7, LIMK2, SULT1A1, KPNA7, FAIM2, WDR62, PWP1, PSG5, CACNB3, NRROS, UNC5CL, OSBPL5, EFNA2, UBL4A, AQP5, JRK, HOXC4, ADAMTS16, CLDN11, PARP14, RIPOR1, MICAL1, CCDC51, TFR2, SH2D3A, RERG, CDC37, NAT14, NOL6, GJA1, EDN1, POC1A, ZNF695, MX1, ARHGAP18, C4BPB, RCOR2, IVL, HYAL2, TSPAN14, VDR, SOSTDC1, RAET1L, SKA2, RBM10, HLA-DRA, MATN2, MAGI1, TRMT2A, LRG1, SERINC2, GGT6, TRIM29, NOD2, POLD2, SYT7, GLYATL2, INPP4B, BTN3A3, RANBP1, IL1B, FBXL19, TAOK3, FAM174B, RAB3IL1, SHPK, SLC25A23, ARHGEF19, CDC25B, PI3, MSRB1, DDX42, DDX54, LYPD3, ZNF503, FOXRED1, RCCD1, CRYBG2, HAUS8, LY6K, CARD10, IL17RE, FCHO1, HLA-DMA, PLAU, DHFR, TIMP3, KCNB1, TLCD3A, SMARCA4, FN3KRP, MAPK8IP3, HCAR2, ACSL1, PROSER2, TGFB2, CSF3, RHOU, SORCS2, SWAP70, CDC45, PIK3R1, CD177, ARHGAP31, OLFM2, NME4, ZNF704, LAP3, ARFRP1, FGFBP1, CRELD2, STYK1, SYNE4, GTF2IRD1, CGAS, SLC2A4, INSYN2B, GFUS, TRIM5, ZNF552, SLC39A10, SAC3D1, MRPS9, WNT10B, PLAAT2, TMTC4, SYNGR1, PKD1L2, FUS, IFITM3, KCTD14, NEDD4L, CIB1, BCL6, RTKN, BDH1, NR2F2, C2CD4A, CTDSP1, MRTO4, FBLIM1, SORBS1, H2AX, IFIT1, IGFBP3, TESMIN, C1S, MAG, GABRP, PRR11, PSME2, GUCD1, GCNT1, TRIL, TRIM21, PADI1, CMTM3, ZNF239, CRPPA, SCFD2, MACROH2A2, TP63, ANP32A, SORD, RBPMS2, COL9A2, HSD11B2, NCAPH2, ZNF710, BCL3, CILK1, VTCN1, IKBKE, DOCK1, TMEM141, CUL7, GNB3, ARPC2, SRSF1, PPME1, TMEM270, ABAT, RIN3, LRR1, TMEM94, CENPI, CLMP, FASTKD2, CHTF18, IFITM1, KLHDC7A, ID3, HSD3B7, SRSF7, OAS2, KCNK6, RAB25, RECQL4, HUNK, MICALL1, EPHB3, GAR1, HROB, ARRDC1, CALM3, APOL1, B3GNT3, ASF1B, SYTL3, A4GALT, AMIGO2, KREMEN2, HSD17B2, UTP20, PAPSS2, ANO9, EXOC3L4, VAMP8, MYD88, SRRT, HASPIN, CES1, CAPN1, GBX2, MROH6, FAM151A, NRM, NUP62, TUBA4A, PRKCE, GNE, SSBP3, MB21D2, TMEM102, CNDP2, ARHGEF9, ZC3H12A, H2AC16, SH3TC2, S1PR5, D2HGDH, PTGES, PACSIN3, ACOT2, TNFRSF14, MFSD2A, NEK6, PFKL, SUSD3, NCS1, ANXA3, ARHGAP32, OXGR1, CXCL2, RNASE1, SCN5A, POU2AF2, TMEM171, MCM7, RAC3, MOK, PLPP3, BTN3A2, PRICKLE1, TFAP2E, USP54, STAT6, NDUFV1, PLAAT1, NUDT1, SUV39H1, DPYD, CCL5, UBE2L6, TLE3, PML, AGR2, DHX9, TDRD7, COPS6, PISD, CCDC80, PLCD1, UHRF1, PNP, GINS1, RBM47, RRM2, NCDN, PLCB4, CENPK, MTFR2, CLDN23, ATP8B3, BOLA2B, SQOR, CDC25C, HTR1D, STK38, LMNTD2, DPY19L3, PROM2, RBM14, TUBA1A, WWC1, WRAP53, CCN1, DEFB1, RAI14, PLEK2, GPRC5B, TOMM40L, ENC1, SPATA20, CENPX, HRCT1, ACTN4, EFEMP1, HPDL, PRSS12, CD37, PSMC3, RET, ADRB2, ANXA9, DHCR24, IQANK1, ADH1C, ISLR, IL20RA, EIF6, TPCN1, CARD14, NHLRC3, WASHC5, CAPG, TLE6, PALM, TM4SF1, TUBB4B, NT5DC2, SMPD2, IFITM2, FAM131C, TRIP13, TCF7, KATNB1, TMEM86A, SCN8A, NUP88, FOXI1, CLCN4, ST6GAL1, IGSF23, ELMO3, KCNK2, CUEDC1, TOMM22, POLA1, VIPR1, NR1I3, TGFBI, PRR36, WNT5A, GJB2, COL5A1, GDF15, LTV1, EPHB2, ELF3, BCCIP, PLEKHN1, PLA2G2A, HRH1, MLLT11, TMEM51, RIOX1, INSR, MUC20, ASB9, OXCT1, OR1F1, PHLDB1, B3GALT6, PLIN3, RASSF5, P2RY6, CALB2, NOXA1, ACAT2, POLQ, DEPP1, RBM3, FZD2, PIK3R3, LAMB2, GPNMB, ZYX, PUF60, OLFM4, PLA2G4F, FANCG, ACSL5, ECM1, CD6, EDN2, ERBB3, PACSIN1, AUNIP, RRP1, TCF7L1, PGGHG, PAK1IP1, APEH, LCN2, CSF1R, POLD1, EPS8L2, SREBF1, TMEM139, TUBB, TEDC1, PCLAF, PLEKHB1, LGALSL, UBTF, E2F8, PLEKHG3, TPGS1, RASSF10, DPAGT1, CRACR2B, ADCK5, KLHDC4, JMJD4, FANCI, RASD2, FJX1, CIMIP2A, CHI3L1, ERCC2, ANKRD2, TNFSF13, PLXNB1, SLC30A3, BICC1, ZNF574, GJB3, NOP56, NUDT8, JADE2, LTBP1, SOX4, NEURL3, PAX7, RIN1, ENOSF1, MAP4K2, TENT5B, ZBTB2, RUMY2, COL16A1, UFSP1, RUMY1, IGF2BP2, P2RY2, PLIN1, SOST, GALNT11, ITGA9, ZBTB7C, KRT23, SCNN1B, IQGAP3, COMMD4, FSIP1, TSLIG3C, PRXL2B, IL1A, SEMA3B, HELLS, ZNF85, TLR1, CLN6, LHX2, MCM2, TONSL, MYL9, VRK1, LOX, DDC, SLC34A2, RARG, SHC1, TTC39A, LRFN1, CNOT3, SYN3, IGFBP4, PGAP6, HNRNPM, SMIM22, CLPSL2, H2BC12, IVD, C10orf95, DMBX1, APBB3, GABRE, SSH3, NLRX1, SLC35C1, NFAM1, IL7R, C6orf132, TDP1, PPP1R13L, GAPDHS, ADCY5, FAAP24, GCNT2, SPC24, PLCG2, CNIH3, IER5L, ARL9, COL6A3, ODAPH, GAB2, ALPP, PC, CCDC88B, NPAS2, SHISA5, CISH, TMC4, DPP4, ALDH4A1, ZNF367, FAAP100, LGR6, AQP3, ZHX2, SP110, FAM13A, SIDT1, CNTNAP3, PHF23, ARHGDIB, RWDD4, COMTD1, DNMT3A, PKMYT1, KYNU, KLK7, PSMB10, CDCA3, SRSF2, APOBEC3B, COL5A2, MAB21L4, SLC9A8, TPM1, ANKRD30B, CEBPD, WWP2, PEX26, AGAP2, TTF2, BRME1, KRT18, HSF2BP, PRR15L, H2BC3, C1R, POU6F1, TRIM14, SFN, TRIM22, ABCA12, KLF3, SNCG, PLAAT4, AXL, CSF3R, TNFRSF11B, DUSP4, TJP3, TUBA1C, ALDH7A1, MAP3K6, PDZD2, DKK1, ID1, UGCG, KIF22, TYRO3, RAB20, SORBS3, LDHD, PDLIM2, PLPPR3, TRIM6, CYP4B1, PPP2R3B, ERCC6L, FAM50B, AK5, POU2AF1, AKR1C1, SGSH, SPATS2L, VWA2, LTB, BLM, PSRC1, XRCC3, CALR, H2AC15, TMPO, MASTL, KISS1, WDR77, NAPRT, DGKA, KLF5, MRPS12, PNPO, PSMB8, MGAT5B, GJC3, KRT6B, PICK1, SGK1, NWD1, TBC1D2, SLC6A2, ZSWIM4, POMGNT1, NEDD9, CXCL17, HCK, ICAM1, C1orf116, LPAR1, RNF208, STARD13, DENND2D, INO80, GMEB1, CHML, CCDC9B, CD22, VWF, CYP2B6, CEP131, RCC1L, BTN3A1, RAD54L, NT5C, FGD3, NKX2-8, CIP2A, SLC24A3, PMEPA1, PCNX4, ACKR2, SAMHD1, RBPMS, WEE1, SLC43A3, SLC16A14, ZC3H7A, STK11IP, CFB, ASB2, ANO1, TWIST2, DTX2, IFNL1, OBSL1, TKFC, ZNF469, SYDE1, SP140, RTN4RL1, NUP205, SPDEF, PBDC1, CSK, TRERF1, KCTD17, AKR1A1, GATA2, KIF24, RGCC, MRI1, TMEM63A, KIAA1217, ASL, SHFL, RIGI, FRMD6, H3C8, VGLL1, CITED2, ZNF114, PUM3, PTPRJ, ZNF296, CMTM7, SPAG5, SAMD11, TRMT61A, TEAD2, COA7, GRIK4, CMKLR2, USP5, SRRM1, ADSS2, INHBA, SCNN1A, CCNB2, SMARCAL1, ABLIM1, RHPN1, RASSF2, ALDH1L1, CNNM1, COQ8B, TGM5, EHD2, EGLN2, BACE2, FBP1, HIP1, FAM110A, PGP, C3, NRG1, CXXC5, SCARB1, ECPAS, MVD, RIMS2, ADGRL1, RIN2, SPC25, EXOSC9, CDT1, DDX10, VASN, CENPM, SIRPA, CLCF1, DTX4, PKP3, SLC45A3, ANKRD28, PPP1R3B, FCMR, CEACAM6, GNL2, DENND2B, GRWD1, CBLC, LRRC26, KLK6, S100A9, GLUL, PLD6, CXCL8, TMEM71, MAP3K5, CYP2A13, REX1BD, EPHB4, ARAP1, CSF2, EMP1, ALDH3B2, HSPB8, CXCL5, MVB12A, SECTM1, ACTMAP, COL4A2, MCM5, DUSP8, TMEM176B, LHX1, KPNA2, MRPL27, GAL, LMNB1, TUBA1B, PARP10, CAV1, LGALS9, PDGFB, CFAP73, KIF20A, ZNF219, IL27RA, SRRM3, PDZK1IP1, MYBL2, GMIP, FOXA1, ETV1, OAS3, FUT2, CPNE7, SLC2A1, SDC1, ACADVL, LRRC45, MRAS, THRA, KRT4, ADORA1, CIMIP2C, TP53I11, TGM1, ABHD14B, ALPK3, MED16, HFE, E2F2, IGFBP1, ZMYM3, HSPA1B, TMEM160, ACTR3C, ARHGAP11B, RNF207, DBNL, S100A3, PALMD, AKT3, HCAR1, TNFAIP2, PLK2, CDCA2, TNNC1, ELAPOR1, SLC35F3, NUAK2, CHAF1A, SMTN, FEN1, CCNB1, LY6D, HDGF, SLC37A1, TMCO6, TRAIP, ABCB8, POLH, AMOT, TSPAN4, PPP1R7, CHD7, EBF4, SOX15, RASL11A, RAD51, WNT3A, ZNF467, IFIT3, SLCO4A1, NCAPH, PDE4B, CXCL1, REN, KCNK5, ARFGAP2, CHMP6, PEX11G, ATP9A, TTC31, PSG9, TRPM4, TFEB, ABCC4, TRABD, ATP6V0D2, ABCC10, CHRM1, CDCA4, KRT15, PBX1, H2AC20, LYAR, MCM4, PADI2, PPP5C, SUCLG2, MRM1, CSF1, DOCK8, SLC25A10, IFI44L, ALDH1B1, BEND3, PGCKA1, SLC33A2, MARCHF4, TRIM17, ALS2CL, SDCBP2, KIF23, ERF, DSC2, TCEA3, GPR68, RNASE6, PPP1R10, TNNI2, RBMX, KCNQ1, HNRNPUL1, NAA40, PLEKHG2, ARHGEF39, MYB, PPP6R2, NECAB3, CAP2, OTUB2, NUP93, TP73, SLC4A11, CDK18, UNC13D, MANEAL, PITPNC1, NLE1, NAGLU, APOL3, FST, SLC43A2, SERPING1, GATD1, NME1, USP24, COL27A1, ZC3HAV1, DNMT3B, LAMA4, FDXR, ZNF532, CD14, SLC12A8, SLC39A1, SPOCK2, NUDCD1, PLCB3, CYP4Z1, ANXA8, LFNG, MACROD1, RELT, FHIP2B, HLA-DPA1, CRYBB3, RFC2, UNC93B1, MELTF, POP1, TNS2, DEPDC1B, DECR2, VWA8, GIPC3, CCR3, OAF, CFI, TNS1, BYSL, GPX2, APBB1IP, TMC5, SERTAD4, HOXA7, POLR3C, CARD6, CMIP, AKAP1, HSH2D, GTF3C6, MAPK7, MAMSTR, FOXF2, GALNT5, CCDC86, RASAL1, PHF13, SHCBP1, UBALD2, BZW2, SOX13, DRAM1, MUC1, RASL10B, AOPEP, UNC5A, SKA3, F2R, SAPCD2, ACAA1, CRAT, PNPLA3, LGALS3BP, ADAMTS15, MST1R, PORCN, C1orf159, MMEL1, GEMIN4, SRMS, NUDT3, VARS1, TIMELESS, NCAPD2, OPN1SW, C1QTNF6, CCDC163, RNF126, SGSM2, TROAP, SMARCD2, PLK1, ADA, RBBP8NL, ADGRE2, RILP, PTK6, TMEM201, PLAAT3, PLCD3, LRIG1, CITED4, PNKP, CDA, NFATC2IP, KRT75, IFIT2, PSCA, TREH, KIF18B, NUP54, SULT2B1, ZNF76, CLMN, SHROOM1, VPS37B, LGALS1, FANCE, DHRS11, PRDM10, CALML5, UBE2C, EPN3, WDR90, MXRA8, GDA, LEMD1, ADGRF4, C21orf58, TAGLN, VPS51, SERHL2, SLC5A4, BATF, GPR176, NFKB2, COL26A1, KLHDC7B, GPATCH4, IFI44, HECW2, SLC4A8, IFNB1, SP100, TEAD4, CACYBP, FRMD4A, LMO2, STARD8, CEMP1, ETV4, CORO1B, PRMT1, ARHGAP23, GYG2, NCMAP, SLC22A31, CCL22, MLKL, NCF2, GBP1, ROM1, LHFPL2, OBP2B, KIF4A, SPRR2A, FCN2, MMP7, KIAA1549L, FHOD1, PLEKHA4, NUFIP1, CDK5RAP2, QKI, ARHGEF6, SGCD, FASN, PTCHD1, CACNB1, TRPM2, AGFG2, ZBED3, PARP12, ALYREF, PTP4A3, CNN2, MPND, HDAC2, AMDHD2, CASP1, AXIN2, SLC6A14, RDH10, AJUBA, MYORG, F2RL1, CELF2, AKT2, BORA, ZWINT, GPR3, CYP4F8, GPR55, UPK3B, OPLAH, SCMH1, HS6ST2, CP, ANP32E, C4B, SLC5A1, UAP1L1, CREB3L4, TGIF2, PADI3, SPDL1, VPS52, TBCD, GRAMD2A, PEMT, EPS8L1, ARSH, PARP9, CPLX1, APEX2, ZFP57, NEURL1B, ACOT11, LMNA, POLR1G, CASP10, SAE1, C11orf86, CENPA, CRISP3, CPAMD8, PDSS1, MAP3K14, MDK, LDLR, STPG3, TIPE1, RELB, ZNF580, ERBB2, TST, ALDH3A1, BID, FBLN1, STAC2, CMPK2, FBXL6, ITGAL, FSTL1, LCP1, BPIFB1, SLC15A2, IL4R, LIMS2, ACTR3, ADGRG1, GATA3, DTYMK, FHL3, TBKBP1, HOXB5, SLC39A2, IL6, GRHL2, AK2, PIMREG, WSB2, CENPO, SMAGP, MRPL12, TSPAN2, NR1D1, SEMA4B, KLK8, AIM2, CXorf38, PAWR, FOLR1, EZH2, HOXA11, SLC28A1, FSTL4, ABCA4, TTC22, RAPGEF3, MEIS2, KNSTRN, LRP8, PLK4, ASPHD1, LRRC61, GTF3C2, RASA3, OSBPL7, AP1M2, SYNJ2, LHFPL7, DLEC1, NYNRIN, ARHGAP40, DMBT1, TRIP6, TLCD1, AHCYL1, FAM171A1, TMEM138, DYNC2I2, GTSE1, ALDH3B1, CCL2, HERC6, FOSL1, SPNS2, NRBP2, HACL2, TCHHL1, TEDC2, NFKBID, KIFC1, STEAP1B, KIF2C, GINS4, GABBR2, TMEM273, JPH2, HBEGF, KMT5C, CABLES1, CTSV, FIRRM, RBMS2, ZNF93, PLEKHG4B, B3GALT4, PSMB9, SLURP2, HOXC12, RHOT2, POLA2, AOX1, ALOX5, SRGN, MED22, NCCRP1, PLCH1, PTGS1, SYT8, IFI6, NOC4L, GABPB1, HJURP, EFNA1, RCC1, CDCA8, GNAI2, MIS18A, FMNL1, INAVA, ZG16B, FPGS, EML3, VWA1, PANX2, PUS1, EMP2, UBQLN4, NF2, SOD2, PTAFR, CDH4, FBXL8, ELOVL6, HIVEP3, IWS1, AURKB, TOE1, ZNF385C, MCM10, PHF11, MOGAT2, GSDMD, NFKBIZ, ERFE, ACOXL, SFXN2, CUL4A, ENHO, UCN2, BCL11B, PFAS, MALL, METAP1D, ADAT2, DEPTOR, MISP, GBP2, ESAM, LIG1, AKR1C2, ACOX2, PLAA, ATAD3A, CCNF, SPHK2, MPHOSPH6, GCAT, CNTROB, GBGT1, EXT1, NCAPG2, HYI, KCTD3, MBOAT1, CDKN2C, PA2G4, TCOF1, RTN2, SLX9, NHERF2, FUOM, RAD51AP1, BAMBI, TRIM65, VANGL2, HOOK2, HOXB6, ZNF341, DPF1, ESRP2, TSPAN1, H2AC13, PCSK7, EEF1B2, NRP2, ZNF692, CDC42EP4, WDR4, S100A2, TACSTD2, GALNT10, GSTO1, LAMB3, ASCL2, CCBE1, F2RL3, LPL, ASIC1, GASK1B, CDC42EP5, ISG15, DNAAF5, B4GALT2, SMIM5, SH2D5, TNS3, ANO7, S100A12, HMG20B, LENG9, BIRC5, DIO2, AGMAT, DDX46, RRS1, RASSF7, ADCY7, HAUS5, NFX1, INCENP, MCUB, SKIC8, TSKU, PYCR1, WNT4, GPRC5A, TRIOBP, TIMM23B, APCDD1, IRX3, DUSP9, STEAP3, BAIAP2L2, ZMYND8, TPM4, ATP13A5, SMAD6, VNN2, BORCS8, CDK2, DTX3L, B3GNT7, EXO1, DDX11, ETV7, TMEM134, SH3TC1, SLC15A3, AFAP1L1, S100A4, BRIP1, INPP5J, MEX3A, ST8SIA6, DUS3L, CTSS, STING1, NUP85, MECR, SETMAR, ST6GALNAC5, ARNT2, CDC20, CERS4, THBS1, MILR1, RTP4, ANAPC15, PCDH8, IVNS1ABP, ARMC6, CLEC7A, OGFOD3, CDK10, GJA5, SGO1, CYP27C1, RAB26, PHF19, ALDH16A1, DNPH1, ANKRD17, SLC16A5, COTL1, PALM3, UBASH3B, TICRR, SLC17A9, EED, HSPA1A, SACK1D, RXRA, MEGF6, RAB1B, CXCL3, LAT2, ARSI, PKN3, RNF144B, PNKD, PPP1R1B, ANKRD1, ELL2, PSG4, UBA7, LAPTM5, CBR3, LMO7, KANK1, ELP6, TK1, SPATA32, IKZF2, TYMP, KLHL38, ACOT1, EN1, IER3, XDH, ARHGEF16, SLC2A6, TRAF2, CARD9, KRTAP5-2, MKI67, POLE, TTC27, PIDD1, ANPEP, USP7, SUN2, SPRED2, TMEM52B, ADGRF1, CAPN13, SLC1A6, GPSM3, ALPG, CAMK1D, EPB41L1, SLC49A3, SLC12A9, CIMAP1B, DHX58, EIF2AK2, RSAD2, ABL2, SPOCD1, CHD3, ANXA6, RBM24, VASP, SPRY1, CYP1A1, CCHCR1, KLHL30, RORC, WNT5B, TNFRSF8, RHBDF1, RRP15, ARRDC2, RCSD1, BRIX1, MYADM, HSPB1, FN1, VPS13D, TCN2, HSD17B14, CCDC61, TPX2, S100A8, TTYH2, POU2F3, ADGRE5, ALOX5AP, CANT1, BATF2, PLEKHA7, BLOC1S3, ARHGAP11A, CYP1B1, PRRX2, SPNS3, FDPS, PLCXD1, ASPRV1, GALE, TNS4, VSTM2L, CDH5, BABAM2, CEMIP, PTGES2, TH, SMTNL1, ETS1, TLDC2, HSD17B1, MPP2, MSLN, NRP1, ATP9B, ARHGEF28, RNF5, CADPS2, UTP25, SHISA2, BST2, ELFN1, SMG9, ADAR, PRSS27, DCAF15, CTSC, PSTPIP2, UCP2, MAPKAPK3, KCNQ4, ITPK1, NMU, LAMB1, SNX5, GDPD3, CLIC3, ADGRF5, RIBC2, HOMER3, ME2, HOXB3, IGFBP5, SLC23A1, NUDT21, SPINK8, DAW1, ERP27, PLEKHS1, TIMCC, SLURP1, OASL, MTA3, MFSD11, CASP14, CD74, MVB12B, TBC1D1, TMPRSS4, HLA-DRB1, TMEM97, EEF1AKMT3, TYMS, MAGI3, MBLAC1, GPRC5C, RABEP2, ATP6V0A4, DMRTA2, FBXO5, HMGB1, EYA2, TMC6, KCNJ4, SCRN2, RPS6KA4, MTMR2, H2BC13, KIT, ZBTB42, CEACAM1, SLC11A2, MVP, KRT38, POLE2, MYCN, AEN, SRGAP1, ESPL1, MAD2L1, IFRD2, KRTAP2-3, PUSL1, PAQR4, EPB41L4A, DAND5, PSPC1, EEF1A2, PYCR3, CYP2E1, PIF1, TOMM40, LMNB2, DBF4B, HNRNPD, RPH3AL, BLNK, KNTC1, RHBDL2, NTF4, CHDH, ELFN2, ARHGAP30, MCCC1, TCIRG1, AHSA1, ORC1, MCRS1, USP18, C4A, IFNL3, CAPN12, FAM111B, BMF, PSMD3, QTGAL, IFI35, HDGFL2, CAPNS2, ZC3H4
Column: MOL2-16-1795-s009.xlsx-Downregulated_genes-Unnamed_1
Caption: and 1232 DEGs (737 upregulated and 495 downregulated) in MDA‐MB‐231 (Fig. 2B and Table **S2**)  Table S2. DEGs between NAM‐treated cells and controls  Click here for additional data file

Paper: PMC9067146 (part 1 of 2)
